Gene lists read by software from the paper's tables and supplementary files (Rummagene). Names were converted to human gene symbols, whatever the organism studied; row order is not kept.

Genes (211): ABCA3, ACADVL, ACAP1, ADAM15, ADAM17, ADCY5, ADGRG6, ADRB1, ALDH2, AMZ1, ANK1, AP5B1, ARF5, ARHGEF2, ARMS2, ATAD2B, ATP6V1E2, ATP6V1G2, BAK1, BANF1, BCL7B, BUD23, C19orf47, C20orf203, C20orf204, C4B, CALHM2, CCM2L, CCNP, CDK6, CDKAL1, CENPW, CFAP68, CLDN7, CNNM2, COG5, COMMD7, COQ6, CPSF3, CRIPT, CRLF3, CRYAB, CTDNEP1, DCAF16, DCST2, DLG4, DNAJB4, DNASE1L2, DNLZ, DNMT3B, DUS2, DVL2, EDNRB, EFCAB8, EFEMP2, ELMO3, ELOVL5, ELP5, ESRP2, FBXW2, FES, FGFR1OP2, FHOD1, FKBP1B, FURIN, FUT2, GABARAP, GAL, GBF1, GCC1, GFOD2, GLS, GNA12, GNG11, GPAT4, GPR19, GPSM1, GRB10, GRIP1, HCK, HECTD2, HELLS, HHEX, HHIP, HKDC1, HMGA1, HMGA2, IAH1, IL1RN, IP6K3, ITGB1BP1, ITM2B, ITPR3, JAG1, KAT6A, KCNJ16, KDM4B, KLHL24, KREMEN1, L3MBTL3, LCORL, LEKR1, LILRA6, LIME1, LIMS1, LPAR6, LRRC4, LRRC45, LST1, LUZP1, MAFF, MAMSTR, MAPK13, MAPRE1, MBOAT7, MDC1, MED19, MED28, MIER1, MSRB3, NBEAL2, NCOA1, NFATC3, NOTCH4, NT5C2, NTN5, OPRL1, OTUD4, PAX4, PCDH10, PFN4, PHF19, PIF1, PIGF, PIN1, PLA2G6, PLD3, PLEKHA1, PLS1, PRMT7, PRXL2A, PSMD5, PTCH1, PTH1R, PTRHD1, RAB3C, RABGAP1, RASIP1, RB1, RGS19, RIBC2, RIT1, RNASEH2C, RNPS1, RPS9, SACK1E, SAT2, SBF2, SF3B6, SHB, SKP2, SLC12A4, SLC17A9, SLC26A8, SLC2A1, SLC2A4, SLC38A1, SLC45A4, SLC6A2, SLC7A6, SLC9A5, SMIM29, SND1, SNU13, STX16, SUPV3L1, SYT11, SYT8, TCF19, TCP11, TEAD3, TEFM, TET2, TH, THBS3, TIPARP, TMEM87B, TNFSF12, TOP1, TOP6BL, TP53I3, TRAF1, TRIP4, TSEN34, TSSC4, UBQLN4, UBXN2A, VARS1, VPS37D, WBP1L, WSB1, XKR7, XRN1, YBX2, YY1AP1, ZBTB46, ZBTB6, ZBTB7B, ZFPM2, ZGPAT, ZNF425
Column: 41598_2022_26572_MOESM2_ESM.xlsx-Supplemental_Table_2-Supplementary_Table_S2_Significant_Associations_with_Birthweight_Across_All_Tissues
Caption: tested the association between 263,683 genes’ expression and birthweight z-score (Fig. 1; Supplementary Table **S1**)  Supplementary Information 2

Genes (213): ABCA3, ACADVL, ACAP1, ADAM15, ADAM17, ADCY5, ADGRG6, ADRB1, ALDH2, AMZ1, ANK1, AP5B1, ARF5, ARHGEF2, ARMS2, ATAD2B, ATP6V1E2, ATP6V1G2, BAK1, BANF1, BCL7B, BUD23, C19orf47, C20orf203, C20orf204, C4B, CALHM2, CCM2L, CCNP, CDK6, CDKAL1, CENPW, CFAP68, CLDN7, CNNM2, COG5, COMMD7, COQ6, CPSF3, CRIPT, CRLF3, CRYAB, CTDNEP1, DCAF16, DCST2, DLG4, DNAJB4, DNASE1L2, DNLZ, DNMT3B, DUS2, DVL2, EDNRB, EFCAB8, EFEMP2, ELMO3, ELOVL5, ELP5, ESRP2, FBXW2, FES, FGFR1OP2, FHOD1, FKBP1B, FURIN, FUT2, GABARAP, GAL, GBF1, GCC1, GFOD2, GLS, GNA12, GNG11, GPAT4, GPR19, GPSM1, GRB10, GRIP1, H4C5, HCK, HECTD2, HELLS, HHEX, HHIP, HKDC1, HMGA1, HMGA2, IAH1, IL1RN, IP6K3, ITGB1BP1, ITM2B, ITPR3, JAG1, KAT6A, KCNJ16, KDM4B, KLHL24, KREMEN1, L3MBTL3, LCORL, LEKR1, LILRA6, LIME1, LIMS1, LPAR6, LRRC4, LRRC45, LST1, LUZP1, MAFF, MAMSTR, MAPK13, MAPRE1, MBOAT7, MDC1, MED19, MED28, MIER1, MSRB3, NBEAL2, NCOA1, NFATC3, NOTCH4, NT5C2, NTN5, OPRL1, OTUD4, PAX4, PCDH10, PFN4, PHF19, PIF1, PIGF, PIN1, PLA2G6, PLD3, PLEKHA1, PLS1, PRMT7, PRXL2A, PSMD5, PTCH1, PTH1R, PTRHD1, RAB3C, RABGAP1, RASIP1, RB1, RGS19, RIBC2, RIT1, RNASEH2C, RNPS1, RPS9, SACK1E, SAT2, SBF2, SF3B6, SHB, SKP2, SLC12A4, SLC17A9, SLC26A8, SLC2A1, SLC2A4, SLC38A1, SLC45A4, SLC6A2, SLC7A6, SLC9A5, SMIM29, SND1, SNU13, SPATS1, STX16, SUPV3L1, SYT11, SYT8, TCF19, TCP11, TEAD3, TEFM, TET2, TH, THBS3, TIPARP, TMEM87B, TNFSF12, TOP1, TOP6BL, TP53I3, TRAF1, TRIP4, TSEN34, TSSC4, UBQLN4, UBXN2A, VARS1, VPS37D, WBP1L, WSB1, XKR7, XRN1, YBX2, YY1AP1, ZBTB46, ZBTB6, ZBTB7B, ZFPM2, ZGPAT, ZNF425
Column: 41598_2022_26572_MOESM2_ESM.xlsx-Supplemental_Table_2-Unnamed_1
Caption: tested the association between 263,683 genes’ expression and birthweight z-score (Fig. 1; Supplementary Table **S1**)  Supplementary Information 2

Genes (117): ADRB1, ALDH2, AP5B1, ARHGEF2, ARMS2, ATP6V1E2, ATP6V1G2, BANF1, BUD23, C19orf47, C20orf204, CCM2L, CCNP, CDK6, CNNM2, COQ6, CRLF3, CRYAB, DLG4, DNAJB4, DNASE1L2, DNMT3B, DUS2, EFEMP2, ELMO3, ESRP2, FBXW2, FGFR1OP2, FKBP1B, GABARAP, GAL, GBF1, GCC1, GNG11, GPAT4, GPR19, GRB10, GRIP1, HCK, HECTD2, HELLS, HMGA1, IL1RN, IP6K3, ITGB1BP1, ITM2B, JAG1, KAT6A, KCNJ16, KDM4B, LCORL, LEKR1, LILRA6, LIMS1, LPAR6, LRRC45, LST1, LUZP1, MDC1, MED19, MSRB3, NBEAL2, NCOA1, NOTCH4, NT5C2, PAX4, PCDH10, PHF19, PIF1, PIGF, PIN1, PLA2G6, PLD3, PRXL2A, PTH1R, PTRHD1, RAB3C, RNASEH2C, SACK1E, SBF2, SF3B6, SHB, SKP2, SLC12A4, SLC17A9, SLC2A1, SLC38A1, SLC6A2, SLC7A6, SLC9A5, SMIM29, SNU13, STX16, SYT11, TCP11, TEAD3, TET2, TH, THBS3, TOP1, TOP6BL, TP53I3, TRIP4, TSEN34, TSSC4, UBQLN4, VARS1, VPS37D, WBP1L, WSB1, XKR7, XRN1, YY1AP1, ZBTB6, ZFPM2, ZGPAT, ZNF425
Column: 41598_2022_26572_MOESM2_ESM.xlsx-Supplemental_Table_3-Supplementary_Table_S3_Genes_Where_Expression_Was_Significantly_Associated_With_Birthweight_in_a_Single_Tissue
Caption: tested the association between 263,683 genes’ expression and birthweight z-score (Fig. 1; Supplementary Table **S1**)  Supplementary Information 2

Genes (119): ADRB1, ALDH2, AP5B1, ARHGEF2, ARMS2, ATP6V1E2, ATP6V1G2, BANF1, BUD23, C19orf47, C20orf204, CCM2L, CCNP, CDK6, CNNM2, COQ6, CRLF3, CRYAB, DLG4, DNAJB4, DNASE1L2, DNMT3B, DUS2, EFEMP2, ELMO3, ESRP2, FBXW2, FGFR1OP2, FKBP1B, GABARAP, GAL, GBF1, GCC1, GNG11, GPAT4, GPR19, GRB10, GRIP1, H4C5, HCK, HECTD2, HELLS, HMGA1, IL1RN, IP6K3, ITGB1BP1, ITM2B, JAG1, KAT6A, KCNJ16, KDM4B, LCORL, LEKR1, LILRA6, LIMS1, LPAR6, LRRC45, LST1, LUZP1, MDC1, MED19, MSRB3, NBEAL2, NCOA1, NOTCH4, NT5C2, PAX4, PCDH10, PHF19, PIF1, PIGF, PIN1, PLA2G6, PLD3, PRXL2A, PTH1R, PTRHD1, RAB3C, RNASEH2C, SACK1E, SBF2, SF3B6, SHB, SKP2, SLC12A4, SLC17A9, SLC2A1, SLC38A1, SLC6A2, SLC7A6, SLC9A5, SMIM29, SNU13, SPATS1, STX16, SYT11, TCP11, TEAD3, TET2, TH, THBS3, TOP1, TOP6BL, TP53I3, TRIP4, TSEN34, TSSC4, UBQLN4, VARS1, VPS37D, WBP1L, WSB1, XKR7, XRN1, YY1AP1, ZBTB6, ZFPM2, ZGPAT, ZNF425
Column: 41598_2022_26572_MOESM2_ESM.xlsx-Supplemental_Table_3-Unnamed_1
Caption: tested the association between 263,683 genes’ expression and birthweight z-score (Fig. 1; Supplementary Table **S1**)  Supplementary Information 2

Genes (17): ADCY5, EFCAB8, ELP5, FES, FGFR1OP2, GLS, GNG11, HMGA2, KDM4B, MDC1, PAX4, PLEKHA1, SLC38A1, SUPV3L1, TNFSF12, VARS1, ZNF425
Column: 41598_2022_26572_MOESM2_ESM.xlsx-Supplemental_Table_4-Supplementary_Table_S4_Genes_Where_Expression_Was_Significantly_Associated_with_Birthweight_in_Placental_Tissue
Caption: tested the association between 263,683 genes’ expression and birthweight z-score (Fig. 1; Supplementary Table **S1**)  Supplementary Information 2

Genes (18): ADCY5, EFCAB8, ELP5, FES, FGFR1OP2, GLS, GNG11, HMGA2, KDM4B, MDC1, PAX4, PLEKHA1, SLC38A1, SPATS1, SUPV3L1, TNFSF12, VARS1, ZNF425
Column: 41598_2022_26572_MOESM2_ESM.xlsx-Supplemental_Table_4-Unnamed_1
Caption: tested the association between 263,683 genes’ expression and birthweight z-score (Fig. 1; Supplementary Table **S1**)  Supplementary Information 2

Genes (1668): AAK1, AARS1, ABCB6, ABCF3, ABHD1, ABHD12, ABHD14A, ABHD15, ABHD17C, ABT1, ACAP2, ACE, ACKR4, ACO2, ACOT1, ACOT4, ACP2, ACSS1, ACTR1A, ACTR1B, ACVR2B, ACYP2, ADAM10, ADAM15, ADAMTSL4, ADARB1, ADCY3, ADCY6, ADD1, ADH1A, ADK, ADORA2B, ADPGK, AFF3, AGBL2, AGBL4, AGER, AGMAT, AHSP, AKIP1, AKIRIN1, AKTIP, ALCAM, ALDH2, ALDH6A1, ALG3, ALKAL2, ALKBH3, AMFR, AMHR2, AMIGO1, AMN, AMT, ANAPC4, ANGPTL1, ANGPTL7, ANKDD1B, ANKK1, ANKLE2, ANKRD10, ANKRD13B, ANKRD26, ANKRD29, ANKRD31, ANKRD45, ANKRD54, ANKS1A, ANKS6, ANO10, ANO3, ANTXR2, AP1G1, AP1S1, AP2A2, AP3B1, AP3M1, APC, APEH, APH1A, APMAP, APOBEC2, APOBR, APOD, AQP5, ARAP1, ARFGAP2, ARFGEF2, ARG1, ARHGAP1, ARHGDIG, ARHGEF26, ARHGEF7, ARIH2, ARL14EP, ARL3, ARL8A, ARLN, ARMC5, ARPC1A, ARPC3, ARPP21, ARVCF, AS3MT, ASB16, ASCC3, ASCL2, ASIC1, ASIC3, ASIP, ASPHD1, ASPM, ASTE1, ASTN1, ATF4, ATF6B, ATG13, ATG9A, ATL3, ATP13A1, ATP2A1, ATP2A2, ATP2B1, ATP5MC1, ATP5MC2, ATP5MF, ATP6V0A2, ATP6V1E2, ATP8B3, ATP9A, ATRIP, ATXN1L, ATXN2L, ATXN3, ATXN7L2, AXIN1, B3GNT4, B3GNT9, BACE2, BAG5, BAIAP2, BAIAP3, BAK1, BANF1, BAP1, BARX1, BBS4, BCDIN3D, BCKDK, BCL2, BCL2L13, BCL7A, BCL7C, BCS1L, BDNF, BEND6, BEND7, BGLAP, BID, BKGD, BLK, BLMH, BLOC1S1, BLOC1S3, BLTP3A, BMAL1, BMP8A, BMPR1A, BNIPL, BOLA2, BORCS7, BPTF, BRAP, BRINP1, BRWD1, BSN, BTBD2, BTBD7, BTN2A2, BTN3A2, BUD13, C15orf61, C17orf107, C18orf54, C19orf73, C1QA, C1QBP, C1QTNF12, C1QTNF4, C1orf56, C2orf69, C3orf18, C3orf38, C3orf62, C4B, C5orf47, C6orf15, C6orf58, C6orf62, CACNB3, CAD, CADM1, CADM2, CALCOCO2, CALML6, CAMK1G, CAMKK2, CAMKMT, CAMKV, CAMTA1, CAMTA2, CARF, CASKIN1, CAST, CATSPERZ, CBLC, CBX1, CBX4, CBX8, CCDC146, CCDC17, CCDC171, CCDC188, CCDC47, CCDC57, CCDC68, CCDC92, CCDC93, CCHCR1, CCL19, CCL24, CCL28, CCM2, CCNE1, CCNL1, CCNT2, CCS, CCT3, CD151, CD2BP2, CDC42BPG, CDC42SE1, CDCP1, CDH3, CDH7, CDHR4, CDIP1, CDIPT, CDK11A, CDK5RAP3, CELF1, CEND1, CENPC, CENPE, CENPO, CENPP, CENPX, CEP120, CEP20, CEP295NL, CERCAM, CERT1, CFAP119, CFAP251, CFAP276, CFAP73, CFAP74, CFB, CFL1, CGGBP1, CHADL, CHFR, CHID1, CHMP3, CHMP6, CHPF, CHRNE, CHST10, CHST8, CIB4, CILP2, CIP2A, CISD2, CIZ1, CKAP5, CKB, CLCN2, CLDN23, CLDN9, CLEC18A, CLEC18B, CLEC18C, CLIC1, CLIP1, CLN6, CLVS1, CMIP, CMTR2, CNGB3, CNNM2, CNOT12, CNOT9, CNPY4, CNRIP1, CNTNAP1, COA8, COBLL1, COG4, COG8, COL16A1, COMMD10, COMMD3, COMP, COPG2, COQ10A, COQ10B, COQ4, CORO1A, CORO6, COX14, COX8C, CPD, CPNE3, CPNE4, CPSF4, CPXM1, CRACR2B, CREB1, CRIPT, CRLF1, CRTC1, CRYBA1, CSK, CSNK1G2, CSNK1G3, CSNK2B, CSPG5, CSRNP3, CST7, CSTPP1, CTBP2, CTF1, CTNNB1, CTSB, CTSF, CTSW, CTTN, CUEDC1, CUTA, CXXC5, CYBRD1, CYP17A1, CYP19A1, CYP1A1, CYP27A1, CYP2D6, CYP3A5, CYP3A7, CYP46A1, DAG1, DCAF12, DCAF16, DCAF4, DCST2, DCUN1D4, DDAH2, DDR1, DDX27, DDX42, DDX55, DEFB134, DENND1A, DGKG, DHFR2, DHODH, DHX16, DHX36, DHX8, DIABLO, DIS3L, DMWD, DMXL2, DNAH1, DNAH10, DNAH3, DNAJB4, DNAJC11, DNAJC16, DNAJC27, DNAJC5G, DNALI1, DNASE1, DNASE2, DNMT3A, DOC2A, DOCK3, DPF3, DPY19L4, DPYD, DPYS, DPYSL4, DPYSL5, DRC10, DRC12, DRC2, DTNB, DUS1L, DUSP26, DUSP29, DUSP7, DYNC1I2, DZIP1, DZIP3, ECE2, ECM1, EDEM2, EEF2, EFCAB5, EFEMP1, EFEMP2, EFNA5, EFR3B, EIF3C, EIF3CL, EIF5, ELMO3, ELP6, EMILIN1, ENDOV, ENPP5, ENTPD4, ENTPD6, ERAP1, ERBB4, ERCC8, ERI1, ERI2, ERP44, ESRP1, ETF1, ETS2, ETV5, EVI5, EXOG, EXOSC10, EXOSC6, F2, FAAH, FAF1, FAIM2, FAM114A2, FAM131A, FAM167A, FAM169A, FAM178B, FAM180B, FAM184A, FAM216A, FAM219B, FAM222B, FAM228A, FAM228B, FAM43A, FAM53C, FAM86B2, FANCL, FASN, FBF1, FBRS, FBXL15, FBXL18, FBXL4, FBXO21, FDFT1, FEM1B, FER, FERMT1, FEZ2, FHIP1A, FIBP, FIGNL1, FKBP11, FKBP2, FKBP8, FKBPL, FKRP, FLOT1, FLRT1, FLT3, FLYWCH2, FNBP4, FNDC5, FNTA, FOXG1, FPGT, FRS3, FSHR, FTO, FTSJ3, FUBP1, FUCA1, FUS, FZD2, GAB2, GABPB2, GAL, GAL3ST3, GALC, GALK1, GALNT10, GALNT4, GATA4, GATD1, GBA1, GBE1, GBF1, GBX2, GCAT, GCNT4, GDE1, GDPD3, GFPT1, GGT7, GID8, GIN1, GINS1, GIPC2, GIPC3, GIT1, GLB1L, GLRX, GLTP, GLYCTK, GMPPB, GNAT1, GNB1, GNB2, GNL1, GNL3, GOLPH3L, GOSR1, GP1BA, GPANK1, GPC1, GPI, GPN1, GPN3, GPR137, GPR61, GPR62, GPRC5B, GPS1, GPX1, GRAMD2A, GRB14, GRIA1, GRID1, GRIK2, GRIK5, GRM2, GRM4, GSAP, GSDMA, GSK3B, GSTM1, GSTM2, GTF2H1, GTF2IRD2, GTF2IRD2B, GTF3A, GYG1, H1-2, H1-6, H2AC11, H2AZ2, H2BC15, H2BC5, HACD2, HAPLN4, HBQ1, HCAR1, HCRTR1, HEG1, HEMK1, HEY2, HFE, HHIP, HHLA2, HINFP, HINT1, HIP1, HIP1R, HLA-B, HLA-C, HLA-DMA, HLA-DMB, HLA-DPA1, HLA-DPB1, HLA-DQA1, HLA-DQB1, HLA-DRB1, HLA-E, HMBS, HMGA1, HMGCR, HMGN1, HOGA1, HOMER3, HOXA2, HOXA4, HOXB3, HOXB4, HOXB5, HOXB7, HP, HPCA, HPD, HPR, HRAS, HSD17B12, HSD17B8, HSD3B7, HSPA1L, HTR3C, HYAL1, HYAL3, HYPK, ICA1L, ICAM1, IER3IP1, IFRD2, IFT27, IFT38, IFT57, IFT81, IGDCC4, IGF1R, IGF2BP1, IGHMBP2, IGLON5, IHO1, IK, IKZF4, IL12RB1, IL1R2, IL20RB, IL27, IL32, IL34, ILRUN, IMP3, INCA1, INKA1, INKA2, INO80E, INPP5K, INSL3, INSYN1, INTS11, INVS, IP6K1, IP6K2, IP6K3, IQCH, IQCK, IQGAP2, IRF7, IRX3, ISLR2, ITGA11, ITGAM, ITGAX, ITGB6, ITIH3, ITIH4, ITPR3, JAZF1, JPT2, KAT7, KAT8, KCNB2, KCNJ11, KCNJ12, KCNJ3, KCNK3, KCNK7, KCNN3, KCTD10, KCTD13, KCTD15, KCTD8, KDM1A, KDM2B, KDM3A, KDM6B, KHDC1L, KHDRBS1, KIF2C, KIF3B, KLC1, KLC2, KLF1, KLF16, KLHDC10, KLHDC8B, KLHL17, KLHL21, KLHL24, KLHL26, KLHL27, KLHL5, KMT5A, KNOP1, KNTC1, KPNA2, KRABD5, KRT31, KRTAP10-6, KRTAP12-2, KRTAP12-3, KRTAP17-1, KXD1, KYNU, L1TD1, L3MBTL2, L3MBTL3, LACTBL1, LAMA3, LAMTOR5, LAT, LCMT2, LCN2, LEMD2, LEO1, LFNG, LGR4, LGSN, LHCGR, LIMD1, LIMD2, LIN7C, LMAN1, LMBR1L, LMOD1, LMX1B, LNPEP, LONRF2, LOXL4, LPAR2, LPAR3, LRCOL1, LRFN2, LRP1B, LRP3, LRP4, LRRC1, LRRC25, LRRC41, LRRC43, LRRC56, LRRC8A, LSM12, LSM2, LSM4, LSM7, LST1, LTBP3, LUC7L, LURAP1, LY6G5C, LYPD2, LYRM4, LYSMD1, LYSMD2, LYSMD3, LYZ, LZTS2, MACF1, MADD, MAFF, MAIP1, MAK16, MALRD1, MAML3, MANBA, MANBAL, MAP1LC3A, MAP1LC3B2, MAP2K1, MAP2K2, MAP2K5, MAP3K3, MAP3K7CL, MAP4, MAP4K2, MAP6D1, MAPDA, MAPK3, MAPK6, MAPK8IP3, MAPKAPK3, MARK2, MARK3, MASP2, MAST1, MAST2, MAST3, MASTL, MC4R, MCPH1, MCRS1, MDFIC, MDH2, MDK, ME1, MEAF6, MED20, MED23, MED24, MEF2C, MEI1, MEN1, METTL21A, MFAP1, MFAP2, MFAP3, MFHAS1, MGA, MIB2, MICA, MICB, MIDEAS, MINK1, MLLT11, MLXIP, MLXIPL, MMEL1, MMP16, MMP19, MMP23B, MMP24, MMS22L, MON1A, MPI, MPV17L2, MRAS, MRGPRD, MRGPRF, MRM2, MRPL21, MRPL28, MRPL38, MRPS9, MRTFA, MSRA, MST1, MST1R, MTCH2, MTCL3, MTERF2, MTIF3, MTMR9, MTOR, MUC21, MUC6, MUSTN1, MVP, MYADML2, MYBPC3, MYBPHL, MYH15, MYH7B, MYO5C, N4BP2L2, NAA80, NAALAD2, NAALADL1, NADK, NANP, NASP, NBEAL2, NBPF1, NBR1, NCAN, NCAPG, NCF1, NCK1, NCKAP5L, NCKIPSD, NCOA1, NCOA6, NCOR1, NCR3LG1, NDN, NDST2, NDUFA13, NDUFAF1, NDUFAF3, NDUFS3, NDUFS5, NEGR1, NEIL2, NEK4, NEK5, NEK6, NEK8, NELFE, NEO1, NEURL1, NEXN, NFAM1, NFAT5, NFATC2IP, NFATC3, NFIL3, NFKBIL1, NFS1, NFU1, NHSL3, NICN1, NIM1K, NINJ2, NINL, NIP7, NISCH, NKAPL, NLRX1, NME4, NME6, NNAT, NOB1, NOC2L, NOL4L, NOLC1, NOTCH4, NOXA1, NPAS4, NPC1, NPIPB11, NPIPB12, NPIPB6, NPIPB7, NPIPB9, NPLOC4, NPRL2, NPTX1, NPW, NQO1, NR1H3, NRAP, NRBF2, NRBP2, NRG1, NRM, NRN1, NRXN2, NRXN3, NSFL1C, NSG2, NSRP1, NSUN3, NT5C2, NT5DC2, NTAN1, NUCKS1, NUDCD3, NUDT3, NUP160, NUP210, NUP88, NUPR1, OBSL1, OGFOD1, OLFM4, OPN4, OR1L8, OR2B8, ORAI3, OTX1, OVOL1, OXCT2, OXER1, P2RX2, PABPC1L, PABPC4, PACRG, PACS1, PALS2, PAM16, PAN2, PAPLN, PARD6A, PARP6, PATJ, PAX4, PBRM1, PBX3, PBXIP1, PCCB, PCDH17, PCDHGC5, PCGF5, PCMTD2, PCNX3, PCSK1, PCSK4, PDCD11, PDCL3, PDE1C, PDE2A, PDE4A, PDE4C, PDE6B, PDE6D, PDIA2, PDILT, PDPR, PDS5B, PDXDC1, PDZD7, PDZK1IP1, PDZRN4, PEF1, PELI3, PEPD, PFN4, PGAM5, PGAP6, PGBD1, PGPEP1, PHC2, PHETA1, PHF13, PHKG2, PHRF1, PI4K2B, PIAS1, PIDD1, PIGF, PIH1D2, PIK3C3, PIK3R2, PIP5K1C, PJA2, PKHD1, PKMYT1, PKP1, PLA2G15, PLA2G4B, PLA2G6, PLAAT5, PLB1, PLCB3, PLCB4, PLCD4, PLCH2, PLCL1, PLCZ1, PLD2, PLEKHA5, PLEKHN1, PLGLB1, PLXNB1, PM20D1, PNMA8A, PNPLA2, PNPO, POC1B, POC5, POFUT3, POGZ, POLA2, POLI, POLK, POLL, POLR1C, POLR1G, POLR2L, POM121, POMC, POU2F2, POU5F1, POU6F1, PPARG, PPFIA3, PPL, PPM1K, PPM1M, PPP1CB, PPP1R13B, PPP1R14B, PPP1R18, PPP1R35, PPP1R3A, PPP1R3B, PPP2R3A, PPP4C, PPRC1, PRDX5, PRDX6, PREPL, PRKAG1, PRKAG3, PRKCB, PRKN, PRMT6, PRMT7, PROS1, PRPF38B, PRPF4, PRPF40B, PRPH, PRPH2, PRR13, PRR14, PRR3, PRRC2C, PRRT1, PRRT2, PRSS16, PRSS36, PRSS53, PRSS55, PRSS8, PRUNE1, PRXL2B, PSD2, PSMB7, PSMB9, PSMC3, PSMD3, PSME3, PSMG1, PSORS1C1, PSORS1C2, PSRC1, PTAFR, PTBP2, PTCD1, PTGFR, PTK2B, PTPMT1, PTPRJ, PTPRN, PTRHD1, PUS1, PYDC1, PYGB, PYGM, QPRT, QRICH1, R3HCC1L, RAB24, RAB27B, RAB29, RAB2A, RAB3A, RAB5B, RABEP1, RABEP2, RAC1, RAC3, RACGAP1, RAD9B, RALY, RALYL, RAMAC, RANBP17, RANGAP1, RAP2A, RAPGEFL1, RAPSN, RASL11B, RASSF1, RBBP6, RBM12B, RBM5, RBM6, RBPMS2, RCAN2, RCN1, RCOR2, RDH5, REEP2, REEP3, REEP5, REG1B, RELB, RESP18, RETNLB, REV1, REXO1, REXO5, RFT1, RFTN2, RGL2, RGP1, RGPD1, RGS17, RGS19, RHBDD1, RHEBL1, RHOF, RILPL1, RILPL2, RIMS1, RIN1, RIT1, RITA1, RMC1, RMDN1, RND2, RNF103, RNF122, RNF123, RNF146, RNF19B, RNF40, RNPEP, ROGDI, RP1L1, RPAIN, RPAP2, RPGRIP1L, RPL12, RPL5, RPLP2, RPP25, RPP25L, RPS10, RPS18, RPS26, RPS6KA5, RPTOR, RPUSD1, RRN3, RSRC1, RSRC2, RTN1, RTN4, RTN4RL1, S100PBP, SACK1F, SAE1, SAPCD1, SAR1B, SBK1, SCAMP1, SCAMP2, SCAMP4, SCAND1, SCAPER, SCG3, SCIMP, SCN2A, SCRN2, SEC16B, SEC22C, SELENOI, SELENOP, SEMA3F, SEMA4D, SEMA6C, SEMA6D, SEMA7A, SENP2, SENP3, SEPHS2, SEPTIN1, SEPTIN12, SEPTIN3, SERPINA1, SERPINC1, SERPINF1, SETD1A, SEZ6L2, SF3B3, SF3B6, SFI1, SFMBT1, SFXN2, SGCB, SGF29, SGSM3, SH2B1, SH2B3, SH3YL1, SHISA4, SHISA5, SHTN1, SIGLEC6, SIGLECL1, SIRT6, SKAP2, SKIC2, SKIC3, SKOR1, SLC13A3, SLC16A3, SLC16A8, SLC17A4, SLC22A11, SLC22A3, SLC22A7, SLC25A10, SLC25A11, SLC25A12, SLC25A37, SLC25A45, SLC26A8, SLC27A4, SLC2A8, SLC35D4, SLC35E2B, SLC35F6, SLC35G2, SLC35G5, SLC37A3, SLC37A4, SLC38A11, SLC39A13, SLC39A3, SLC39A8, SLC41A1, SLC44A4, SLC52A1, SLC5A11, SLC68A1, SLC6A17, SLC71A2, SLC7A6, SLC9C2, SLF2, SLX1B, SLX4, SLX9, SMAD3, SMARCAD1, SMARCD1, SMARCD2, SMCO4, SMIM22, SMIM29, SMIM30, SMPD2, SMPD3, SNAPC5, SNF8, SNRK, SNRPC, SNRPD2, SNTG2, SNU13, SNUPN, SNX15, SNX19, SNX24, SNX32, SOX11, SOX2, SOX7, SP1, SP2, SP4, SP6, SPAG7, SPATA18, SPDYE18, SPDYE5, SPESP1, SPHKAP, SPI1, SPN, SPNS1, SPRYD4, SRA1, SRGAP3, SRR, SS18L2, SSBP2, SSBP3, SSH2, STAG1, STARD10, STARD6, STAT3, STAU2, STIMATE, STK24, STK33, STK36, STRA6, STRADA, STRBP, STX17, STX19, STX1B, STX4, STYX, STYXL1, SUFU, SUGP1, SULT1A1, SULT1A2, SULT1A3, SULT1A4, SUOX, SV2C, SYNGR1, SYPL2, TAC3, TACO1, TAF11, TAF13, TAOK2, TAP1, TAPBP, TAS1R3, TBC1D10B, TBKBP1, TBX15, TBX6, TCAIM, TCF19, TCF24, TCF7L2, TCP11, TCTN2, TDRD9, TEAD3, TEFM, TEPSIN, TESK2, TESMIN, TEX10, TEX264, TEX29, TEX38, TFAP2B, TFPI2, THAP3, THBS3, THOP1, TIGD2, TIPIN, TLCD3B, TM6SF2, TMED1, TMED6, TMEM106C, TMEM115, TMEM151A, TMEM158, TMEM161B, TMEM163, TMEM18, TMEM219, TMEM225B, TMEM52, TMEM59L, TMEM60, TMEM69, TMIGD1, TMOD2, TMOD3, TMUB2, TNFRSF14, TNKS, TNN, TNRC6B, TNXB, TOB2, TOE1, TOMM40, TOP6BL, TP53BP1, TP53I13, TP53I3, TP53INP2, TPCN1, TPO, TRA2B, TRAF3, TRAIP, TRAP1, TRIM15, TRIM32, TRIM35, TRIM38, TRIM47, TRIM66, TRIM72, TRIM73, TRIM74, TRIM8, TRIOBP, TRIP12, TRMT5, TRMT61A, TRMT61B, TRUB2, TSHZ2, TSPAN4, TSPO2, TSSK6, TTBK1, TTC17, TTC19, TTC34, TTC8, TTI2, TTLL4, TTLL6, TUBA1C, TUBG2, TUBGCP4, TUFM, TUFT1, TULP1, TUT7, TXNL4B, TYW3, TYW5, UBA7, UBALD1, UBAP1, UBASH3B, UBE2D3, UBE2E3, UBE2R2, UBE2W, UBE2Z, UBE3B, UBN1, UBN2, UBQLN4, UBR2, UBXN6, ULK3, UNC119B, UNC13D, UNC79, UQCC2, UQCRC1, URI1, URM1, USP17L2, USP17L7, USP19, USP35, USP37, USP38, USP45, USP49, USP6, UTP4, VAC14, VARS2, VASH2, VAT1, VCL, VDAC2, VGLL3, VHL, VIL1, VIPR1, VIRMA, VIT, VKORC1, VPS11, VPS29, VPS33A, VPS35L, VPS37D, VRK2, VSIG10L, VSX1, VWC2, VXN, WBP1L, WDPCP, WDR37, WDR43, WDR55, WHR1, WIPF2, WNT10B, WNT5B, WWP1, WWP2, XKR6, XPO6, XRCC3, XRCC6, XRN2, XXYLT1, XYLB, YEATS2, YEATS4, YIPF7, YJEFN3, YPEL3, YWHAB, YWHAZ, YY1AP1, ZBED4, ZBTB35, ZBTB7B, ZBTB9, ZC3H7B, ZC3HAV1, ZCCHC4, ZCCHC8, ZCCHC9, ZCWPW1, ZDBF2, ZDHHC19, ZDHHC2, ZDHHC24, ZDHHC3, ZDHHC8, ZFHX4, ZFP41, ZFP64, ZFYVE1, ZFYVE21, ZKSCAN5, ZKSCAN7, ZKSCAN8, ZMAT2, ZMIZ2, ZMYND10, ZNF101, ZNF14, ZNF142, ZNF19, ZNF232, ZNF26, ZNF322, ZNF35, ZNF408, ZNF501, ZNF502, ZNF507, ZNF513, ZNF521, ZNF536, ZNF574, ZNF597, ZNF605, ZNF629, ZNF646, ZNF654, ZNF664, ZNF668, ZNF747, ZNF76, ZNF764, ZNF785, ZNF839, ZNF852, ZRANB3, ZSCAN21, ZSCAN23, ZSCAN26, ZSCAN29, ZSCAN31, ZSWIM7, ZZZ3
Column: 41598_2022_26572_MOESM2_ESM.xlsx-Supplemental_Table_6-Supplementary_Table_S6_Significant_Associations_with_Adult_BMI_Across_All_Tissues
Caption: tested the association between 263,683 genes’ expression and birthweight z-score (Fig. 1; Supplementary Table **S1**)  Supplementary Information 2

Paper: PMC9822919 (part 1 of 3)
